Paper: PMC6935385
Gene lists read by software from the paper's tables and supplementary files (Rummagene). Names were converted to human gene symbols, whatever the organism studied; row order is not kept.

Column: ddz219.nxml--Unnamed_6
Caption: 0.1, which were located in 16 genomic regions (i.e. within 250 kb; Fig. 1, **Table 1**)  19 Independent genome-wide significant SNPs from 16 loci, with independence based on an r2 threshold 1, belonging to the same locus if they are within 250 kb (see Supplementary File 1 for more details on the significant SNPs)TCF4RP11–397A16.3PHF2AC091969.1–ERBB4RP11–6 N13.1BPTFEPB41L2STAU1TAOK3RP11–259G18.1CELF1RERE
Genes (9): RERE BPTF ERBB4 PHF2 TCF4 TAOK3 EPB41L2 CELF1 STAU1

Column: supplementary_loneliness_gwas_hum_mol_gen_revision_02092019_ref_to_text_ddz219.docx-3-Gene; supplementary_loneliness_gwas_hum_mol_gen_revision_02092019_ref_to_text_ddz219.docx-3-Gene_name
Caption: Click here for additional data file
Genes (11): PLEKHM1 MST1 MTCH2 SLC39A13 MAPT LRRC37A2 C1QTNF4 ARL17A FMNL1 GPX1 FAM180B
